Paper: PMC9784293
Source: Rummagene, which extracts columns of genes from supplementary tables. Genes are given as human symbols even where the study used another organism, and not in the table's order.

Column: 13223_2022_Article_744.nxml--Gene
Caption: PPI network (including 40 interacting gene pairs) obtained was presented in Fig. 6. Top **1**  Hub genes identified via five algorithmsPOSTNPDK4EPAS1FKBP5ZBTB16WNT5ATM4SF1NR4A3GMPRWIF1
Genes (10): GMPR EPAS1 NR4A3 ZBTB16 TM4SF1 WIF1 FKBP5 PDK4 WNT5A POSTN
